Paper: PMC9886283 (part 229 of 238)
Gene lists read by software from the paper's tables and supplementary files (Rummagene). Names were converted to human gene symbols, whatever the organism studied; row order is not kept.

Column: Table1.XLSX-target_module_dn_symbol-Unnamed_204
Caption: Click here for additional data file
Genes (2481): AAR2 AARSD1 ABCA8 ABCB6 ABCC3 ABCC4 ABCC6 ABCC8 ABCD2 ABCD3 ABCE1 ABCF3 ABHD10 ABITRAM ACACA ACACB ACAD8 ACADM ACADVL ACAT1 ACBD3 ACD ACE ACHE ACIN1 ACKR3 ACLY ACO1 ACOT9 ACSF2 ACSL1 ACTC1 ACTL6A ACTMAP ACTR1A ACTR1B ACTR2 ACTR8 ACVR1B ACVRL1 ACYP1 ADA2 ADAM11 ADAM22 ADAMTS1 ADAMTS8 ADAP2 ADD1 ADGRG1 ADH1A ADI1 ADM2 ADO ADSL AFF1 AFF4 AFG3L2 AFTPH AGFG1 AGK AGT AHCY AIMP2 AIRIM AJAP1 AK1 AK2 AK5 AKAP12 AKAP5 AKAP7 AKAP9 AKR1A1 AKR7A2 AKT1 ALCAM ALDH1A1 ALDH3A1 ALDH3B1 ALDH4A1 ALDH7A1 ALDH9A1 ALDOA ALG13 ALG3 ALG8 ALOXE3 AMBRA1 AMD1 AMMECR1 ANAPC1 ANAPC15 ANAPC2 ANAPC5 ANG ANGPT2 ANGPTL4 ANKEF1 ANKFY1 ANKMY1 ANKRD28 ANKRD46 ANO3 ANP32B ANXA2 ANXA5 ANXA6 AOC2 AP1G2 AP1S2 AP2M1 AP2S1 AP3B2 AP3D1 AP3S1 AP4E1 AP4M1 APBA3 APBB3 APEX1 APOBR APOL2 APOO APPBP2 APRT AQP7 AR ARB2A ARF3 ARF4 ARF5 ARF6 ARFIP2 ARG2 ARHGAP10 ARHGAP22 ARHGAP33 ARHGEF17 ARHGEF4 ARID4A ARID5A ARIH1 ARL2 ARL3 ARL4C ARL6IP1 ARL6IP5 ARL8B ARMCX5 ARMCX6 ARMH3 ARNT2 ARPC1A ARPC1B ARPC3 ARPC4 ARPC5 ASAH1 ASB13 ASF1B ASGR1 ASIC2 ASL ASNSD1 ASPH ASPSCR1 ASS1 ATF1 ATG14 ATG2A ATG4B ATIC ATMIN ATP13A1 ATP1B1 ATP5F1B ATP5IF1 ATP5MC1 ATP5MC2 ATP5MF ATP5MJ ATP5PD ATP6AP1 ATP6V0E2 ATP6V1D ATP8B2 ATRAID ATXN2L AURKAIP1 AURKB AVPR1A AZIN1 B2M B3GAT3 B3GNT4 BABAM2 BACH2 BAD BAG2 BAG4 BANF1 BASP1 BAZ2B BBIP1 BBS10 BCAP31 BCAS1 BCAT2 BCCIP BCHE BCKDHB BCL2L10 BCL2L11 BCORL1 BDH1 BFSP1 BICC1 BICD2 BID BIN1 BIRC5 BLVRA BLVRB BMS1 BNC2 BNIP3 BNIP3L BRCA1 BRCA2 BRD1 BRD9 BRF1 BRIP1 BRIX1 BRSK2 BSN BSPRY BTBD8 BTF3 BUB1 BUB1B BUB3 BUD23 C10orf95 C11orf24 C11orf58 C12orf43 C14orf132 C1D C1QBP C2CD3 C2CD5 C6 C6orf62 C9orf40 CACNA1G CACNA1H CACNB4 CACYBP CADM4 CALML5 CALU CAMK1 CAMK1D CAMKV CAMSAP2 CAND2 CANT1 CAP1 CAPN10 CAPN11 CAPN2 CAPRIN1 CARHSP1 CASC3 CASP6 CBFA2T3 CBLC CBR3 CBX1 CBX3 CBX5 CBX6 CCDC102B CCDC121 CCDC25 CCDC47 CCDC86 CCDC92 CCIN CCL16 CCL5 CCNA2 CCNB2 CCNH CCT2 CCT3 CCT5 CCT6A CCT7 CD300C CD3E CD81 CD8A CDA CDC123 CDC14B CDC16 CDC20 CDC25A CDC25B CDC25C CDC42 CDC42BPA CDC42BPB CDC42SE1 CDC50A CDCA3 CDCA4 CDHR1 CDK11A CDK2 CDK20 CDK2AP1 CDK2AP2 CDK4 CDK5R2 CDK5RAP3 CDKAL1 CDKL2 CDKN1A CDKN2AIP CDKN3 CDON CDT1 CELF1 CELSR2 CEND1 CENPA CENPF CENPQ CENPT CENPU CEP104 CEP162 CEP295 CEP57 CFAP20 CFAP410 CFAP44 CFAP46 CHAF1A CHAF1B CHCHD2 CHD5 CHEK2 CHERP CHI3L1 CHIC2 CHM CHMP2B CHMP4A CHMP5 CHMP7 CHORDC1 CHPT1 CHRNA10 CHST1 CHST11 CHSY1 CIRBP CISD1 CISH CKAP4 CKLF CKMT2 CKS2 CLBA1 CLCN5 CLCN7 CLDN18 CLDN5 CLEC2B CLEC5A CLEC7A CLIC1 CLIP3 CLN5 CLN6 CLN8 CLPP CLTCL1 CLU CNBP CNDP2 CNGA1 CNIH1 CNIH3 CNKSR2 CNN3 CNNM2 CNNM4 CNP CNTLN COA3 COASY COBLL1 COG4 COG5 COL16A1 COL17A1 COL5A3 COL6A3 COL8A2 COL9A1 COLEC12 COLQ COMMD10 COMMD4 COPB1 COPB2 COPZ1 CORO1B CORO2A COTL1 COX11 COX15 COX17 COX6B1 COX6C COX7C COX8A CPA4 CPE CPEB1 CPED1 CPNE6 CPOX CPQ CPSF4 CREB5 CREBBP CRIPT CRKL CRMP1 CRTC1 CRTC3 CRYZ CRYZL1 CSDC2 CSE1L CSF2 CSK CSNK1G1 CSNK1G2 CSNK2A1 CSRNP2 CSRNP3 CSRP1 CST3 CSTF2 CTC1 CTIF CTNNAL1 CTNNBL1 CTPS1 CTR9 CTSD CTSF CTTN CUEDC2 CUL2 CUL4A CUL4B CUL5 CWH43 CXCL5 CYB5A CYB5R4 CYBA CYCS CYFIP1 CYLD CYP11A1 CYP26B1 CYP2E1 CYP3A4 CYP4F3 CYP7B1 CYRIA CYRIB CYTH2 DAAM2 DAG1 DAGLA DARS1 DBF4 DBN1 DBR1 DBT DCAF6 DCK DCLK2 DCLRE1A DCLRE1B DCN DCPS DCTD DCTN1 DCTN2 DCTN5 DCTN6 DCTPP1 DCUN1D4 DCXR DDA1 DDB1 DDO DDR1 DDRGK1 DDT DDX24 DDX39A DDX43 DDX46 DDX54 DDX56 DEFB1 DEGS1 DENND1B DENND4B DENND5A DENND6B DENR DEPP1 DGCR2 DGCR8 DHPS DHRS11 DHRS3 DHRS7 DHX15 DHX38 DHX8 DHX9 DICER1 DIMT1 DIPK2B DKK1 DKK2 DLC1 DLG2 DLG5 DLGAP1 DLGAP4 DLGAP5 DLK1 DMAC2 DMXL2 DNA2 DNAH17 DNAI4 DNAJB1 DNAJB6 DNAJC1 DNAJC15 DNAJC17 DNAJC28 DNAJC8 DNASE1L1 DNASE1L3 DNMBP DNPH1 DNTTIP2 DOCK10 DOK1 DOK2 DOP1A DPAGT1 DPM1 DPYSL2 DRAM1 DSC1 DSE DSG2 DSG3 DUOX1 DUSP10 DUSP14 DVL1 DYM DYNC1H1 DYNC1LI2 DYNLL1 DYNLT3 DYRK1B E2F4 E2F5 E4F1 EBLN2 EBNA1BP2 EBP ECH1 ECI2 ECPAS ECT2 EDEM3 EDF1 EDN1 EED EEF1B2 EEF2 EFEMP1 EFL1 EFR3B EFS EGR3 EHMT1 EIF1 EIF2AK3 EIF2B2 EIF2D EIF2S2 EIF3B EIF3F EIF3I EIF3M EIF4A3 EIF4B EIPR1 ELAPOR1 ELF5 ELK1 ELK3 ELOVL2 ELOVL4 ELOVL6 ELP1 EMC3 EMC7 EML3 EMP3 ENOX1 ENPP2 ENPP4 EOLA2 EPAS1 EPB41L2 EPB41L4A EPHA1 EPHA4 EPHB1 EPHB4 EPN3 EPRS1 EPS8L2 ERAP1 ERCC1 ERCC2 ERGIC2 ERH ERI2 ERLIN1 ERMP1 ERN1 ERP29 ESPL1 ESRP1 ESRRG ETF1 ETFB ETNK2 ETV7 EVI5 EXD2 EXOC5 EXOSC2 EXOSC7 EXOSC8 EXOSC9 EXTL1 EYA3 EZH1 F3 FAAH FAAP100 FADD FADS1 FAM110D FAM114A2 FAM124B FAM149B1 FAM163A FAM168B FAM171A1 FAM193A FAM20B FAS FASTKD1 FASTKD5 FAT2 FBP1 FBXL18 FBXL2 FBXO2 FBXO22 FBXO7 FCER1G FCGRT FCHSD2 FCRL2 FECH FEM1B FEN1 FEZF2 FFAR3 FGD1 FGD2 FGF14 FGF5 FGF9 FGFBP1 FGGY FHL2 FHL3 FIRRM FIS1 FKBP9 FKBPL FLT3LG FMO4 FN1 FN3KRP FNBP1L FNDC3A FNTA FOXA2 FOXF2 FOXI1 FOXJ2 FOXJ3 FOXM1 FOXN1 FOXN3 FOXO3 FRG1 FRMD4B FRMPD1 FRS3 FRYL FRZB FTL FXR2 FXYD5 FXYD7 FYN FZD6 FZR1 G3BP1 G3BP2 G6PD GAB1 GABBR2 GABPA GABPB1 GABRA3 GABRA4 GABRA5 GAGE1 GALE GALNT10 GAN GAR1 GATAD1 GATD3 GCA GCC1 GCK GCKR GCLM GCN1 GDE1 GDF11 GDI2 GDPD3 GEMIN2 GEMIN4 GFPT1 GFUS GGA1 GGH GGNBP2 GHR GID4 GIMAP4 GIMAP6 GINS2 GINS3 GIPC1 GIPC2 GIT1 GJA1 GJC2 GLB1 GLDC GLRX3 GLRX5 GLT8D1 GLT8D2 GLUD2 GMNN GMPPA GNAS GNB2 GNG12 GNG13 GNG5 GNLY GNRH1 GNS GOLGA3 GOLGA5 GOLGA7 GOLPH3 GOLT1B GORASP2 GOSR1 GOT1 GPATCH2L GPATCH3 GPATCH8 GPBP1L1 GPN1 GPR137B GPR171 GPR37 GPR87 GPX1 GPX4 GRAMD1B GRAP GRB2 GRB7 GREB1L GRHL2 GRIA4 GRIK2 GRIN1 GRK2 GRK3 GRK4 GRM1 GRM3 GRM5 GRPEL1 GRTP1 GRWD1 GSE1 GSPT1 GSR GSS GSTK1 GSTM5 GTF2E2 GTF2F1 GTF2F2 GTF3A GTPBP2 GTPBP8 GUCY1B1 H1-2 H2AC18 H2AC25 H2AC8 H2AX H2AZ1 H2BC12 HACD3 HADHA HAPLN2 HAT1 HAUS4 HAX1 HBS1L HDAC2 HDAC3 HDAC6 HDAC9 HDDC2 HDLBP HEATR1 HERC3 HERC4 HES2 HGF HIBCH HIGD1A HIGD1B HINFP HIPK2 HIRIP3 HIVEP2 HJURP HK1 HK3 HLA-B HLF HMG20B HMGA2 HMGB1 HMGCR HMGN2 HMMR HNRNPA2B1 HNRNPA3 HNRNPAB HNRNPD HNRNPDL HNRNPH1 HNRNPH3 HOMER1 HOOK2 HOPX HOXA2 HOXA3 HOXA6 HOXC8 HOXD11 HP1BP3 HPR HPSE2 HRH3 HRK HROB HSBP1 HSD17B11 HSD17B3 HSDL2 HSP90B1 HSPA14 HSPA2 HSPB1 HSPBAP1 HSPBP1 HSPD1 HTATIP2 HTATSF1 HTN3 IBTK ICMT ICOSLG IDUA IER3 IFIT2 IFNAR1 IFRD2 IFT22 IGF1R IGF2BP2 IGF2BP3 IGFBP2 IGFBP4 IGFBP6 IGFBP7 IGSF3 IGSF6 IKZF3 IL10 IL12RB2 IL21R IL24 IL32 IL36RN ILF3 IMP3 IMPDH1 IMPDH2 INA INAVA INCENP INF2 ING2 ING3 INPP4A INPP5F INPP5K INPPL1 INSIG1 INTS13 IP6K2 IPCEF1 IPO13 IPO9 IQCB1 IQGAP1 IQSEC2 IQSEC3 IRAK3 IRF1 IRF2BP1 IRF6 IRX4 ISOC2 IST1 ITGB1BP2 ITGB3BP ITM2B ITM2C JAG1 JHY JMJD6 JTB JUN KANK2 KANK3 KANSL2 KARS1 KAT5 KAT7 KAZALD1 KBTBD11 KCNA1 KCNC4 KCNH6 KCNJ15 KCNJ3 KCNJ4 KCNK12 KCNK7 KCNMA1 KCNMB3 KCNQ2 KCNS3 KDELR2 KDM1A KDM4B KDM4D KDM6B KDR KEAP1 KERA KHDC4 KHDRBS2 KIAA0319 KIAA0930 KIF11 KIF17 KIF18A KIF18B KIF1C KIF20A KIF20B KIF23 KIF2A KIF3A KIF4A KIFC1 KIN KIRREL1 KLC2 KLHDC10 KLHDC3 KLHL12 KLHL18 KLHL29 KLHL7 KLK1 KLK10 KLK6 KLRC3 KLRD1 KPNA1 KPNA2 KPNA3 KPNA5 KRIT1 KRT23 KRT32 KRT7 KRT75 KYAT1 LAMP1 LAMP2 LAMTOR3 LANCL1 LAP3 LARGE1 LARP4 LARS1 LBR LCMT1 LCN2 LCOR LDAH LDHB LEMD3 LEPROTL1 LGR5 LIG1 LILRB1 LILRB5 LIMD1 LIMK2 LIMS1 LIMS2 LIPA LIPE LMNB1 LMNB2 LNPEP LONP1 LPCAT4 LPGAT1 LPP LPXN LRFN3 LRIG2 LRP10 LRP12 LRP8 LRRC17 LRRC2 LRRC20 LRRC23 LRRC41 LRRC47 LRRC59 LRRN2 LSG1 LSM2 LSM3 LSM4 LSM5 LSM6 LSM8 LSS LST1 LTA4H LTB4R LTBP3 LTBP4 LUC7L LY6D LY6H LYVE1 M6PR MACF1 MACO1 MACROD1 MAD2L1 MAGED1 MAGED2 MAGOHB MAGT1 MAK16 MALL MANBA MAP2K2 MAP2K6 MAP3K3 MAP3K6 MAP3K7 MAP3K7CL MAP4K5 MAP6D1 MAPK3 MAPK8 MAPK8IP3 MAPK9 MAPRE2 MAPRE3 MARCKSL1 MARK2 MAST3 MAST4 MATCAP2 MATK MBD2 MBNL2 MC4R MCAM MCFD2 MCM2 MCM3AP MCM5 MCM7 MCMBP MCTS1 MCUB MDH1 MDK ME1 ME3 MEAK7 MED12 MED16 MED17 MED18 MED22 MED27 MED28 MED9 MEGF6 MEOX1 METTL1 MFAP1 MFN2 MGAT3 MGP MICAL2 MIER2 MIF MILR1 MINDY2 MITF MKRN1 MKRN2 MLANA MLEC MLF1 MLF2 MLH1 MLLT10 MLLT3 MLX MLYCD MMADHC MMP15 MMP17 MMP2 MNDA MORC3 MPC2 MPG MPP2 MPRIP MPZL1 MR1 MRGBP MROH7 MRPL12 MRPL15 MRPL16 MRPL17 MRPL19 MRPL20 MRPL24 MRPL34 MRPL35 MRPL39 MRPL40 MRPL58 MRPS16 MRPS22 MRPS28 MRPS30 MRPS31 MRTFA MRTO4 MSH2 MSH3 MSL2 MSRB2 MT2A MT3 MTA1 MTHFD1 MTHFD2 MTHFSD MTMR11 MTMR3 MTMR9 MTREX MTSS2 MTX2 MX1 MXD4 MXRA5 MYBL2 MYBPC1 MYBPH MYC MYCBP MYCBP2 MYDGF MYF5 MYH14 MYH7B MYL12A MYL6B MYO1D MYO5C MYOF MZT2A N4BP2L2 N4BP3 NAB2 NACA NADK NAE1 NAGA NALF1 NAMPT NAXD NCAM2 NCF2 NCF4 NCK1 NCLN NCOA3 NCOA4 NCR3 NDC1 NDC80 NDOR1 NDST1 NDUFA1 NDUFA9 NDUFAF1 NDUFAF3 NDUFB1 NDUFB11 NDUFB3 NDUFB7 NDUFC1 NDUFS1 NDUFS4 NEB NEIL1 NEK2 NELFA NENF NEO1 NEU3 NEUROD2 NFASC NFATC4 NFE2L1 NFE2L3 NFKBIA NFKBIB NFKBIE NFKBIL1 NFU1 NFYA NHERF1 NIBAN1 NIPA2 NIPSNAP1 NIPSNAP2 NIT1 NIT2 NKG7 NKRF NLK NLRP3 NMB NME4 NMI NMT1 NMT2 NNT NOL12 NOL6 NOP56 NOSIP NOTCH4 NOVA1 NPEPL1 NPEPPS NPHP4 NPLOC4 NPM1 NPM3 NPR1 NPR2 NPTX2 NPY NQO1 NR2F2 NR2F6 NRAS NRBF2 NRDC NRDE2 NRL NSA2 NSD1 NSD2 NSD3 NSDHL NSG2 NSMCE4A NT5C NTRK3 NUBPL NUDC NUDCD3 NUDT4 NUMB NUP107 NUP155 NUP188 NUP205 NUP54 NUP62 NUP85 NUSAP1 NXPH4 NXT1 NXT2 NYNRIN OAS1 ODR4 OGFR OPA3 OR10H3 OR12D2 OR12D3 ORAI3 ORMDL2 OS9 OSBP OSBPL1A OSBPL2 OSBPL8 OSBPL9 OSGIN1 OTUD3 OXA1L OXSR1 P2RX7 P2RY10 P2RY14 P3H1 P3H2 P4HA1 PA2G4 PACC1 PACS1 PACS2 PAFAH1B3 PAICS PAK3 PAK5 PANK2 PAPOLG PAPSS1 PAPSS2 PAQR4 PARD6A PARL PARN PARP11 PARP16 PARP2 PARP8 PATZ1 PAX3 PBXIP1 PC PCBD1 PCBP4 PCDHA9 PCDHB6 PCDHGA3 PCDHGC3 PCK1 PCLAF PCLO PCM1 PCMT1 PCNA PCNT PCSK7 PCTP PCYOX1L PCYT1B PCYT2 PDCD1LG2 PDCD2 PDE5A PDE6D PDGFD PDHA1 PDHX PDIA2 PDIA6 PDP1 PDSS1 PEA15 PEBP1 PECR PEG10 PELI1 PELI2 PEMT PEX10 PEX14 PEX16 PEX5L PFAS PFDN1 PFDN4 PFKFB4 PFKM PFN1 PGAM1 PGAP6 PGBD5 PGD PGLS PGLYRP4 PGM1 PGPEP1 PHB1 PHB2 PHF11 PHF24 PHKB PHKG1 PHYH PIAS2 PIGA PIGF PIGK PIGL PIGO PIGP PIGQ PIK3C2B PIK3CA PIK3CD PIK3R4 PIN4 PIP4K2B PIR PITPNA PITPNM1 PITRM1 PJA2 PKIG PKN1 PLA2G15 PLA2G4A PLA2G4C PLA2G5 PLA2R1 PLAAT3 PLCH2 PLEC PLEKHA5 PLEKHG3 PLEKHJ1 PLIN3 PLK1 PLK4 PLPBP PLS1 PLXNB2 PLXNB3 PMM2 PMP2 PMPCB PNISR PNMA1 PNMT PNN PNP PODXL POFUT1 POGZ POLD2 POLDIP2 POLE2 POLQ POLR1C POLR2D POLR2G POLR2I POLR2L POLR3D POMT2 PON2 POPDC3 POU3F3 PPA2 PPFIA3 PPIE PPIF PPIL2 PPIP5K2 PPM1H PPP1CA PPP1CB PPP1R12A PPP1R12B PPP1R13B PPP1R2 PPP1R9A PPP2R2B PPP2R3B PPP2R5C PPP2R5E PRAF2 PRCP PRDM13 PRDM4 PRDX1 PREB PRELID3A PREP PRICKLE3 PRIM1 PRKAG1 PRKAG2 PRKAR1A PRKCG PRKCZ PRKG1 PRMT1 PRMT2IP PRMT5 PRP4K PRPF19 PRPF39 PRPF4 PRPF6 PRPF8 PRR14 PRR5L PRRX2 PSAT1 PSD3 PSKH1 PSMA1 PSMA3 PSMA4 PSMA7 PSMB1 PSMB8 PSMC6 PSMD11 PSMD3 PSMD4 PSMD7 PSMD8 PSMD9 PSME2 PSME3 PSME3IP1 PSMG2 PTBP1 PTCD2 PTDSS1 PTGDS PTGES2 PTGES3 PTK2B PTMA PTOV1 PTPN12 PTPN7 PTPRC PTPRCAP PTPRH PTPRM PTPRN PTPRO PTPRU PTRH2 PTTG1IP PUM2 PVR PWP1 PYCARD PYCR1 PYGB PYGL QDPR QSOX1 QTGAL RAB11B RAB17 RAB36 RAB4A RAB7A RAD51 RAD51AP1 RAD51C RAD9A RADX RAE1 RAF1 RAI14 RALA RALYL RAMP2 RAN RAPGEF3 RAPGEF4 RAPGEF5 RARRES2 RASA1 RASAL2 RASGRP3 RASL10A RASL12 RASSF1 RASSF8 RB1 RB1CC1 RBBP4 RBBP6 RBBP7 RBL2 RBM14 RBM15 RBM23 RBM34 RBPJ RBX1 RC3H2 RCC1 RCHY1 RCL1 RCN2 RDH11 RELA REPIN1 RERGL REV1 REXO2 RFC2 RFC4 RFK RFX3 RGL2 RGP1 RGS1 RGS10 RGS16 RGS6 RHOBTB2 RHOC RHOD RHOF RHOG RIC3 RIMBP2 RIMS1 RIMS3 RIPK4 RLN2 RMC1 RMND5A RNASE6 RNF125 RNF13 RNF141 RNF170 RNF19A RNF220 RNF39 RNF40 RNF8 RNFT2 RNMT RNPS1 ROM1 ROR2 RPA3 RPA4 RPAP2 RPH3AL RPIA RPL12 RPL22 RPL23A RPL24 RPL26 RPL26L1 RPL27A RPL31 RPL32 RPL35A RPL36 RPL36AL RPL37 RPL4 RPL6 RPLP1 RPP30 RPS13 RPS14 RPS15A RPS16 RPS19 RPS20 RPS23 RPS25 RPS27 RPS27A RPS29 RPS4X RPS5 RPS6 RPS6KB2 RPS6KC1 RRAS RRAS2 RRM1 RRP1 RRP12 RRP15 RRP1B RSAD1 RSBN1 RTF1 RTN4 RTRAF RUFY3 RUNDC3A RUNX1T1 RUVBL2 RWDD1 RWDD2A RXRA RXYLT1 S100A13 S100A6 S100A8 S100B S100PBP S1PR5 SACK1E SACM1L SACS SALL2 SAMHD1 SAP30 SASH3 SBNO1 SBNO2 SBSPON SCAF11 SCAF8 SCAMP1 SCAMP4 SCAND1 SCARB1 SCCPDH SCG5 SCGN SCN4A SCN7A SCP2 SDAD1 SDC1 SDC3 SDF2 SDHA SDHAF1 SDHB SDR39U1 SEC11A SEC13 SEC14L2 SEC16A SEC24D SEC61A1 SECISBP2L SECTM1 SELENOW SEMA4G SERINC1 SERINC3 SERP1 SERPINB6 SERPINB8 SERTAD3 SET SETD1B SETD3 SETX SEZ6L SF1 SF3B1 SF3B3 SF3B5 SFI1 SFN SFRP4 SGF29 SGK2 SGPL1 SGTA SH2B1 SH2D3A SH3GLB2 SHB SHLD2 SHMT2 SIAH2 SIGLEC7 SIM1 SIN3B SINHCAF SIRT4 SIVA1 SKAP2 SKIC8 SKP1 SLAMF8 SLC12A5 SLC12A6 SLC12A7 SLC12A8 SLC12A9 SLC14A1 SLC15A1 SLC15A3 SLC17A5 SLC17A6 SLC19A2 SLC1A6 SLC20A1 SLC22A3 SLC22A5 SLC24A3 SLC25A10 SLC25A13 SLC25A15 SLC25A16 SLC25A22 SLC25A23 SLC25A3 SLC25A36 SLC25A38 SLC25A44 SLC27A5 SLC28A3 SLC29A1 SLC2A11 SLC31A2 SLC35B1 SLC35E3 SLC35H1 SLC43A1 SLC4A3 SLC6A11 SLC6A16 SLC6A9 SLC7A1 SLC7A10 SLC7A5 SLC7A6 SLC7A7 SLC8A2 SLC9A8 SLC9D1 SLCO1A2 SLCO2A1 SLIT1 SLITRK3 SLPI SMARCB1 SMARCC1 SMARCD2 SMC2 SMC4 SMCHD1 SMG8 SMNDC1 SMO SMPD1 SMS SMURF2 SNAP23 SNAP29 SNAPC1 SNAPC5 SNCAIP SND1 SNF8 SNPH SNRNP200 SNRNP25 SNRNP40 SNRPA SNRPC SNRPD1 SNRPE SNRPF SNRPG SNW1 SNX16 SNX24 SNX7 SOAT1 SOCS6 SOD1 SOD2 SORBS3 SORCS3 SOS1 SOWAHC SP2 SPAG5 SPAG7 SPARC SPC25 SPCS1 SPDL1 SPG21 SPHK1 SPIDR SPIN1 SPON2 SPR SPRYD7 SPTAN1 SPTB SPTBN5 SPTLC2 SPTSSA SPX SREBF1 SREK1 SRP72 SRPRB SRRD SRRM2 SRSF10 SRSF3 SRSF5 SRSF6 SRSF7 SS18L2 SSBP1 SSPN SSR1 SSR2 SST SSX2IP SSX7 ST18 STAC STARD13 STEEP1 STIL STK17A STK17B STK25 STK38L STK4 STMN1 STMN2 STMN3 STRN4 STT3A STUB1 STX11 STX17 STX2 STXBP2 STXBP5L STYK1 STYXL1 SUB1 SUCLG1 SUCLG2 SULF1 SUN1 SUPT16H SUPV3L1 SURF1 SUSD5 SUZ12 SVEP1 SYMPK SYN1 SYNCRIP SYP SYPL1 SYT1 SYT11 SZRD1 TAC1 TACC3 TAF1 TAF11 TAF12 TAF2 TAF6L TAGLN3 TARDBP TAS2R16 TASOR TAX1BP3 TBC1D1 TBC1D30 TBC1D8B TBCE TBL1X TBL2 TBP TBR1 TBX21 TBX5 TBX6 TBXAS1 TCEA1 TCEAL2 TCEAL9 TCF3 TCN1 TCN2 TCOF1 TCP11L1 TCTA TDG TDRKH TEAD3 TECR TEF TEFM TERF2 TESK1 TFAM TFAP2A TFCP2L1 TFDP1 TFF3 TFPI TFRC TGIF2 TGM3 THAP7 THBS4 THG1L THNSL2 THOC1 THTPA THUMPD2 TIMELESS TIMM13 TIMM50 TIMM8B TIMM9 TIMP3 TIMP4 TIPARP TIPIN TJP1 TJP3 TKT TLCD3A TLE1 TLE2 TLR6 TM6SF1 TM9SF3 TMBIM1 TMBIM4 TMCC1 TMCO1 TMED1 TMED2 TMED3 TMED5 TMEM11 TMEM123 TMEM127 TMEM147 TMEM183A TMEM187 TMEM222 TMEM258 TMEM33 TMEM40 TMEM62 TMEM8B TMEM97 TMEM9B TMOD2 TMPO TMSB10 TMT1A TMX1 TMX2 TNFAIP1 TNFRSF10B TNFRSF11A TNFRSF11B TNFRSF17 TNFRSF1A TNFRSF21 TNFSF12 TNK1 TNK2 TNNI3K TNRC6B TNS1 TNS2 TNS4 TOE1 TOLLIP TOM1 TOMM34 TOMM70 TOP2A TOR1B TP53 TP53BP2 TP73 TPCN1 TPI1 TPM1 TPPP TPX2 TRA2A TRAM1 TRAPPC12 TRAPPC2L TRAPPC3 TRDMT1 TREM2 TREX2 TRHDE TRIAP1 TRIB1 TRIB2 TRIB3 TRIM13 TRIM14 TRIM15 TRIM24 TRIM25 TRIM3 TRIM45 TRIM46 TRIM68 TRIP10 TRIP12 TRIP13 TRO TRPC4 TRPM1 TSC22D2 TSEN34 TSLIG2 TSLIG3A TSNAX TSPAN12 TSPAN13 TSPAN2 TSPAN31 TSPAN4 TSPAN6 TSPOAP1 TSPYL1 TSR3 TST TTBK2 TTC22 TTK TTLL3 TUBA4A TUBB2A TUBB4A TUBB4B TUBG2 TUBGCP5 TULP4 TUSC2 TUT7 TVP23B TXLNA TXNDC9 TXNL4A TXNRD1 TXNRD2 TYW1 U2AF1 U2SURP UBA2 UBA52 UBAC1 UBAP1 UBE2A UBE2B UBE2C UBE2D2 UBE2E1 UBE2G2 UBE2K UBE2Q1 UBE2V2 UBE2Z UBE3C UBE4B UBIAD1 UBL4A UBN1 UBP1 UBXN2B UEVLD UGGT2 UGT8 UMPS UNC119 UNC13B UNC45A UNC93A UPF1 UPF2 UPF3B UQCC1 UQCR10 UQCRB UQCRFS1 UQCRQ URGCP URM1 USF2 USP1 USP11 USP15 USP18 USP20 USP22 USP48 USPL1 UTP14A UTP20 UTP25 UTP3 UXS1 UXT VAMP1 VAPB VAV1 VCL VCPKMT VDAC1 VDAC3 VEGFA VGLL3 VKORC1 VOPP1 VPS11 VPS16 VPS26A VPS39 VPS51 VPS52 VPS8 VSIG4 VTN WAC WARS1 WASF2 WASHC5 WBP2 WBP4 WDHD1 WDR1 WDR13 WDR18 WDR37 WDR43 WDR44 WDR47 WDR6 WDR76 WDR82 WDTC1 WFDC2 WHR1 WHRN WIPI1 WIPI2 WNT11 WRAP73 WSB1 WSCD1 WWC2 XBP1 XCL1 XDH XKR8 XPO1 XPO6 XRCC4 XYLT2 YAF2 YARS1 YBX1 YBX3 YIF1A YIPF4 YJU2B YLPM1 YPEL1 ZBED2 ZBP1 ZBTB11 ZBTB17 ZBTB24 ZBTB25 ZBTB3 ZBTB38 ZBTB43 ZBTB5 ZBTB7A ZC3H14 ZC3H4 ZC3H7A ZC3H7B ZDHHC18 ZDHHC3 ZDHHC6 ZEB1 ZER1 ZFAND6 ZFPL1 ZFPM2 ZFTRAF1 ZFYVE26 ZIC1 ZMAT3 ZMIZ1 ZMYM3 ZMYND11 ZNF10 ZNF117 ZNF132 ZNF135 ZNF142 ZNF174 ZNF175 ZNF180 ZNF197 ZNF207 ZNF219 ZNF22 ZNF224 ZNF226 ZNF234 ZNF268 ZNF273 ZNF292 ZNF32 ZNF331 ZNF34 ZNF343 ZNF350 ZNF354A ZNF384 ZNF415 ZNF426 ZNF428 ZNF432 ZNF44 ZNF451 ZNF484 ZNF550 ZNF606 ZNF668 ZNF692 ZNF696 ZNF710 ZNF764 ZNF768 ZNRD2 ZSCAN31 ZSCAN9 ZSWIM8 ZWILCH ZWINT
